Paper: PMC10746608 (part 4 of 37)
Source: Rummagene, which extracts columns of genes from supplementary tables. Genes are given as human symbols even where the study used another organism, and not in the table's order.

Column: 427_2023_709_MOESM4_ESM.xlsx-KLF4_Targets_Enrichment-Unnamed_21
Caption: goal, we first performed enrichment analyses on the lists of the known targets of **4**  Supplemental data file 4. GO analyses of TFs KLF4, MITF, NR3C1, and SOX2. (XLSX 2673 kb)
Genes (275): ACOT9, ACTN1, ACTN3, ACTN4, ACTR2, ACTR3, AEN, AKT1S1, ALDH3A2, ALG8, AMH, ANAPC5, ANKFY1, AP2M1, APH1A, ARHGAP26, ARHGEF18, ARTN, ATF4, ATG5, BAD, BCS1L, BIRC5, BMP4, BMP8A, BUD31, CANX, CAPN1, CAPN2, CBLL1, CCNA2, CCNE1, CCNE2, CD2BP2, CDC42BPB, CDK4, CDKN2A, CDKN2C, CISH, CLDN3, CLDN4, COL4A2, COL4A5, COL4A6, COL6A1, COL6A2, CRBN, CRY2, CSNK1A1, CSNK2A1, CSNK2A2, CTDSP1, CTNNB1, DBF4, DDOST, DEPDC1B, DGAT1, DKK1, DPYSL5, DUOX2, DUSP6, DUSP7, DYNLL1, E2F1, E2F4, EGR1, EIF1AX, EPHA2, EPHB4, EPS15, ERBB2, FBXW2, FGFR3, FOS, FYN, FZD1, GADD45G, GDNF, GET4, GFRA1, GIT2, GNG12, GSTM1, GTF2F2, H1-2, H1-5, H2AC7, H2AX, H3C6, H4C16, HAND1, HAND2, HEY2, HNF1B, HNRNPA1, HSP90AA1, HSPA8, IFNAR2, IFT140, IGFBP5, IL17RC, ILF3, INCENP, INPP5K, INSR, IRF1, ITGA2, ITGA3, ITGB3BP, JAK2, JUN, JUNB, KAT2A, KIF20A, KIF2A, KIF2C, KNTC1, KRT8, LAMB2, LRRFIP1, MAD1L1, MAFK, MAP2K3, MAP4K4, MAPK6, MAPT, MEF2A, MNAT1, MSH2, MSN, MYB, MYC, MYCN, NANOG, NCBP2, NCK1, NCK2, NCOR1, NCOR2, NDC1, NEUROG2, NFATC2, NFATC3, NLRP3, NME2, NR2F2, NRAS, NRTN, NUDT21, NUF2, NUP133, NUP43, NUP50, NUP62, NUP88, PABPC1, PARP1, PAX7, PDGFRA, PEX5, PFN1, PGAM2, PIP4K2B, PLEKHG2, PMEPA1, POLE, POLR1D, POLR2E, POU4F1, PPIA, PPM1A, PPP1R12A, PPP2R1A, PRKAB2, PRKACA, PRKAR1A, PRKCH, PRKCI, PRKG2, PRPF3, PSMD2, PSME4, PTCH2, RAB8B, RAC1, RAF1, RALBP1, RAN, RANBP2, RAPGEF1, RB1CC1, RCC1, REST, RFC4, RGMA, RHOG, RICTOR, ROR2, RPA1, RPL15, RPL17, RPL18A, RPL21, RPL37, RPL38, RPLP2, RPP38, RPS11, RPS19, RPS2, RPS26, RPS28, RPS5, RPS8, RPS9, RRM1, SEC13, SERPINB5, SF3A1, SFRP1, SGO1, SH3GL2, SHC1, SHC3, SIRT1, SKP2, SLC25A4, SLC39A4, SND1, SOX9, SPTAN1, SRRM1, SRSF5, STRADB, SURF1, TBC1D10B, TCF3, TFDP2, TGFB1, TGFB2, TGIF1, TIAM1, TLE1, TLE2, TLE4, TLX3, TMPO, TOPORS, TP53, TRAF6, TRIM27, TSPO, TUBB, TUBB2B, TUBB3, TUBB4B, UBA52, UBC, ULK1, ULK2, UPF1, USP8, UTP14C, VPS37A, VPS37C, WDR91, WEE1, WNT1, WNT4, WNT7B, YWHAG, YWHAZ, ZEB2, ZFP42, ZNF274

Column: 427_2023_709_MOESM4_ESM.xlsx-KLF4_Targets_Enrichment-Unnamed_22
Caption: goal, we first performed enrichment analyses on the lists of the known targets of **4**  Supplemental data file 4. GO analyses of TFs KLF4, MITF, NR3C1, and SOX2. (XLSX 2673 kb)
Genes (275): ABL1, ACP5, ACTN1, ACTN4, ACTR2, ADAM17, ADORA1, AGFG1, AGO3, ALYREF, ANAPC7, ANKFY1, ANKRD6, AP2M1, APAF1, ARAP1, ARHGAP26, ARHGAP33, ARHGEF18, ATG13, ATG4C, ATG5, ATG7, ATP1B3, ATP6V0D1, BAK1, BHLHE40, BIRC5, BMP2, BMP8B, BORA, CAMK2B, CAMK2D, CAST, CBX4, CCNA2, CCNE1, CCNE2, CD2BP2, CDK5RAP2, CDKN2A, CLDN4, CNOT8, COL4A5, COL6A1, CPSF1, CPSF6, CSNK1G2, CSNK2A1, CSNK2A2, DBF4, DEPDC1B, DIAPH3, DKK1, DNAJC1, DPYSL2, DPYSL5, DUSP6, DUSP7, DVL2, DYNLL1, E2F5, ECT2, EFNB2, EIF1AX, EIF4B, EIF5, EPHB3, EPHB4, ERP29, FBXO5, FGF8, FN1, FNBP1, FOS, FOSL1, FOXH1, FZD1, GADD45G, GAMT, GDNF, GFER, GNB1L, GNPAT, GPX1, GTF2F1, H2AC14, H2AC4, H2BC3, H4C8, HAND1, HES1, HNRNPC, HOOK3, HOXB3, HSP90AA1, HSPA4, HSPA8, IKBIP, IL4R, IL6ST, INCENP, IRF3, ITGA3, JAK2, JARID2, JUN, KAT6A, KIF16B, KIF20A, KIF2C, KIFC3, KNTC1, KPNA1, LAMB2, LDLR, LEF1, LIG1, LMO4, MAP2K3, MAP3K1, MAP3K6, MAPKAPK3, MAPT, MCL1, MEF2A, MEF2D, METTL3, MIB2, MSH2, MTX1, MYC, NCBP2, NCK1, NCOR1, NCOR2, NDE1, NDEL1, NDN, NEK2, NFATC1, NFATC2, NFE2L2, NKX2-1, NKX2-2, NOTCH2, NPM1, NR5A1, NUP133, NUP43, NUP50, NUP88, PAK4, PALB2, PARD3, PARP1, PATZ1, PAX2, PAX3, PCMTD1, PDGFRA, PGM1, PHF5A, PIP4K2A, PIP5K1C, PLCB3, PLPP3, PMEPA1, PML, POLR2I, POU5F1, PPP1R12A, PRKAB1, PRKACA, PRKCI, PRKG1, PRPF4, PTCH2, PTPRA, RAB5A, RAC1, RACK1, RAF1, RANGAP1, RAPGEF1, RCC1, REST, RFC4, RHEB, RHOG, RICTOR, RIPK1, ROR2, RPL21, RPL22, RPL23, RPL37, RPL38, RPP38, RPS11, RPS18, RPS19, RPS2, RPS25, RPS29, RPS6KA1, RPS6KA2, RPS8, RPS9, RRM2B, SACM1L, SCRIB, SDHB, SEC13, SF3A2, SFN, SFRP1, SH3GL1, SH3GL2, SHC1, SKP2, SLC25A13, SMAD2, SMAD3, SMARCC1, SOS1, SP1, SPHK2, SPTBN1, SREBF1, SRSF3, SRSF7, ST6GAL1, STARD4, STAT6, TBC1D10B, TBL1X, TBL1XR1, TERF1, TFDP2, TIAM1, TIGAR, TLE1, TLE2, TLE6, TLN1, TP53, TRAF6, TRIM25, TRIM27, TUBA4A, TUBB, TUBB2A, TUBB4B, TXNIP, UBA52, UBC, UNC5A, UPB1, UTP15, VIM, VPS37A, VPS37B, VPS37C, WASF2, WNT1, WNT4, WNT7B, WSB2, YWHAH, YWHAQ, YWHAZ, ZEB2, ZFYVE16, ZIC1

Column: 427_2023_709_MOESM4_ESM.xlsx-KLF4_Targets_Enrichment-Unnamed_23
Caption: goal, we first performed enrichment analyses on the lists of the known targets of **4**  Supplemental data file 4. GO analyses of TFs KLF4, MITF, NR3C1, and SOX2. (XLSX 2673 kb)
Genes (265): ABL1, ABL2, ACADS, ACOT8, ACP2, ACTN1, ACTN3, ACTN4, ACTR2, ACTR3, AGK, ANAPC2, ANAPC5, ANAPC7, ARHGAP26, ARHGEF18, ARPC4, ATG4B, ATG9B, BAD, BIRC5, BMP4, BMP8A, CAMK2D, CANX, CARM1, CASP8AP2, CCNA2, CCNE1, CCNE2, CCT6A, CD109, CDC27, CDK4, CDKN2A, CHMP7, CIT, CLDN14, CLDN7, COG8, COL4A5, COL4A6, COL6A2, CPSF1, CSNK1A1, CSNK2A2, CTNNB1, DAPK2, DEPDC1B, DKK1, DLK1, DNER, DOCK1, DPYSL2, DSG2, DUSP7, DVL2, DYNC2I2, DYNLL1, E2F1, EBF1, EGR1, EIF1AX, EIF3I, EIF4E2, ELOB, EPHA2, EPHB3, EPHB4, FBXL3, FBXW2, FN1, FOS, FZD2, GABARAPL2, GIT2, GTF2F1, GTF2F2, GTF2H1, H1-2, H2AC6, H4C9, HADHA, HAND2, HMGA2, HNRNPUL1, HS3ST3B1, HSP90AA1, HSPA1A, HSPA1L, IKBIP, INCENP, INHBB, INSR, ITGA2, JAK3, JUN, JUP, KAT2B, KCNQ1, KIF20A, KIF2A, KIF2C, KL, KNTC1, KPNA1, LAMB1, LDLRAP1, LFNG, LONP2, MAD1L1, MAN1B1, MAP2K3, MAP2K7, MAP3K1, MAP3K4, MAP4K2, MAPKAPK3, MARK2, MDH2, MED1, MED9, MEF2A, MGST3, MIB2, MTNR1A, MZF1, NANOG, NCBP2, NCK1, NCOR1, NCOR2, NDC1, NDEL1, NEURL1, NFATC1, NFE2L2, NFIB, NINJ1, NINL, NKX2-5, NOTCH2, NOTCH3, NR5A1, NUP133, NUP43, OPTN, PABPC4, PAICS, PAX2, PDGFRA, PELP1, PEX3, PEX5, PFN1, PGM2L1, PIM1, PIP4K2B, PLEC, PML, POU5F1, PPARA, PPIA, PPIH, PPP1R12A, PPP2R1A, PRKAA1, PRKAB1, PRKAB2, PRKACA, PRKAR1A, PRKAR1B, PRKG1, PRLR, PRMT2, PSMD2, PTF1A, PTGES3, RAC1, RAF1, RAN, REST, RFC1, RHEB, RICTOR, RPL13A, RPL18, RPL19, RPL21, RPL23, RPL37, RPS11, RPS23, RPS28, RPS29, RPS5, RPS6KA1, RPS6KA2, RPS8, RPS9, RPSA, RRM2B, RUNX1, SACM1L, SCRIB, SEC13, SFN, SH3GL2, SH3GLB1, SHC3, SIRT1, SKP2, SLIT2, SMAD2, SMAD3, SNRPD3, SOS1, SP1, SRSF3, SRSF5, STRADB, TAGLN2, TBL1XR1, TBP, TCP1, TEAD2, TFAP2A, TFDP2, TGFB1, TGFB2, TGIF1, TGIF2, THOC1, TIAM1, TLE4, TLN1, TMED10, TMEFF2, TMOD3, TMPO, TOMM6, TOMM7, TOPORS, TP53, TPD52, TRAF4, TRAF6, TUBA4A, TUBB, TXNRD1, UBA52, UBB, ULK1, ULK2, USP8, UTP14C, VPS37A, VPS37B, WNT1, WNT3, WNT8A, YES1, YWHAH, YWHAZ, ZFYVE16

Column: 427_2023_709_MOESM4_ESM.xlsx-KLF4_Targets_Enrichment-Unnamed_24
Caption: goal, we first performed enrichment analyses on the lists of the known targets of **4**  Supplemental data file 4. GO analyses of TFs KLF4, MITF, NR3C1, and SOX2. (XLSX 2673 kb)
Genes (263): ACO2, ACOT7, ACTN1, ACTN3, ACTN4, ACTR3, ACVR2B, ADAM17, AGO1, AKT1S1, ALG9, ALYREF, ANAPC5, ANAPC7, AP2S1, APRT, ARAP1, ARHGAP26, ARPC4, ATF4, ATG4B, ATXN2L, AVP, BAD, BAIAP2, BCAR1, BCR, BHLHE40, BMP2, BMP8B, BNIP3, CAD, CCNA2, CCNE1, CCNE2, CDK4, CDK5, CENPT, CHMP5, COL4A1, COL6A1, COX20, CRY2, CSNK2A2, CXCL12, DEF6, DEPDC1B, DIAPH3, DIO3, DLK1, DLL4, DLX5, E2F5, E2F7, ECT2, EEF1A1, EIF3I, EIF3J, EIF5, EIF5B, ELAC1, ELMO1, EOMES, EPHA2, EPS15, ERP29, ESRP2, ETF1, FBXO5, FBXW8, FEV, FKBP1A, FN1, FOS, FUBP1, FUS, FZD2, FZD5, GABARAPL2, GADD45G, GDNF, GIT1, GPC4, GSTP1, GTF2F1, H2AC14, H2AC4, H2BC3, H4C11, HAND1, HELLS, HES1, HEY2, HNRNPH1, HSP90AA1, HSPA1B, HSPA4, HSPA9, INCENP, IRF5, ITGA2, ITGA3, ITGA8, ITGB3BP, ITPKC, JUN, KAT2B, KAT6A, KMT2A, KRAS, LAMB1, LATS2, LDLR, LEMD2, LIMK1, LLGL1, LMAN2L, LY6E, MAD2L2, MAP2K3, MAP3K1, MAPKAPK3, MATR3, MCM2, MEAF6, MED4, MED9, MEF2A, MSH2, MYB, MYC, MYCN, NANOS3, NBR1, NCBP2, NCK1, NCOA3, NCOR1, NCOR2, NFKBIA, NODAL, NOTCH1, NOTCH2, NOTCH3, NUP133, NUP88, OAS2, PAK6, PAX2, PDGFRA, PELP1, PEX5, PFN1, PGAM2, PIF1, PIK3R1, PKM, PKN2, PKP2, PLIN3, PMAIP1, POLR1A, PPIH, PPP1R12A, PPP2R1A, PRKAA1, PRKAB1, PRKAB2, PRKAR1A, PRKAR1B, PRKCI, PSMD2, PSTK, RAC1, RANGAP1, RBFOX2, RCC1, RFC4, RHOG, RICTOR, ROCK1, ROR2, RPA1, RPL18, RPL19, RPL21, RPL22, RPL23, RPL38, RPS11, RPS2, RPS5, RPS6KA1, RPS6KA2, RPS8, RPS9, RPSA, RRM2B, RUNX1, SEC13, SF3B3, SFRP1, SGK1, SH3GLB1, SHC1, SIRT1, SKP2, SLBP, SMAD3, SMARCC1, SNAI1, SND1, SOS1, SP1, SPHK1, SPNS1, SPTAN1, SRRM1, SRSF5, SRSF7, STAT2, STRAP, TBL1X, TBL1XR1, TBP, TFB2M, TFDP2, TGFB1, TGIF1, TGIF2, TJP2, TK1, TLE1, TMPO, TP53, TPM4, TPT1, TRAF6, TRIB3, TRIM24, TUBA4A, TUBB, TUBB2B, TUBB4B, TXNIP, UBA52, UCHL5, UNC5D, USP8, UTP14C, VASP, VDAC3, VGF, WDR36, WNT4, WT1, XRN2, YES1, YWHAH, YWHAZ, ZCRB1, ZFPM1, ZNF12

Column: 427_2023_709_MOESM4_ESM.xlsx-KLF4_Targets_Enrichment-Unnamed_25
Caption: goal, we first performed enrichment analyses on the lists of the known targets of **4**  Supplemental data file 4. GO analyses of TFs KLF4, MITF, NR3C1, and SOX2. (XLSX 2673 kb)
Genes (272): ABCC5, ACTN1, ACTN4, ACTR2, ACTR3, ADAM17, AEBP2, AGO2, AGTRAP, AIP, AKT1S1, ALS2, ALYREF, ANAPC5, ANAPC7, ARHGAP26, ARPC4, ATF4, ATG14, AURKB, AVP, BAD, BCR, BHLHE40, BMP2, BMP7, CACNB1, CAMK2B, CCNA2, CCND1, CCNE1, CCNE2, CCT6A, CDC27, CDC7, CDK1, CDK11B, CDK4, CDK5, CDKN2A, CHMP7, CISH, CLDN4, COL4A5, COL4A6, COX19, CPSF3, CPT1B, CREB3, CSDE1, CSNK1G1, CSNK2A1, CSNK2A2, CTNNB1, DBNL, DDX11, DHODH, DKK1, DOCK1, DYNC1I2, E2F1, E2F8, EIF3E, EIF3J, ELF1, ELMO1, EPHA2, EPHA4, EPHB3, ESYT1, EZR, FBXO5, FBXO6, FBXW8, FN1, FNBP1, FOS, FOSL2, FOXH1, FZD1, FZD2, GABARAPL2, GDNF, GFOD1, GNPDA1, GOT2, GPCPD1, GTF2A1, GTF2F1, GTF2F2, H2AC6, H2AX, H4C4, HAND1, HAUS2, HCK, HDAC5, HIPK2, HNF1B, HNRNPF, HNRNPH1, HSP90AA1, HSPA1L, INF2, IRF1, IRF6, ITGA3, ITGA5, JUP, KAT2B, KCNH2, KCNH8, KIF2C, KLF8, LAMB1, LAMTOR2, LDLR, LEF1, LEFTY1, LHX1, LIG1, LIMK1, LLGL1, LRP6, MAD1L1, MAD2L2, MAN1B1, MAP2K3, MAP2K7, MAP3K1, MAP3K4, MAP4K4, MAPT, MECR, MED4, MEF2A, MOS, MRPS18B, MSH2, MYBL1, NCBP2, NCK1, NCOA3, NCOR1, NCOR2, NDC1, NDE1, NDEL1, NELFB, NFE2L2, NFKBIA, NGFR, NOLC1, NOTCH3, NR4A1, NUP133, NUP50, OCLN, ORAI1, PARD3, PARP1, PAX6, PCNA, PDGFRA, PFDN2, PFN1, PKN2, PLCB3, PLEKHG2, POLR1A, PPARA, PPP1CA, PPP2R5B, PRKAB1, PRKAB2, PRKAR1A, PRKCH, PRKCI, PRPF3, PSEN2, PSME4, PSTK, RAC1, RAC3, RAF1, RALBP1, RALGDS, RANBP2, RANGAP1, RAPGEF1, RFC4, RHOG, RNMT, ROCK2, RPA3, RPL13A, RPL15, RPL19, RPL21, RPL22, RPL23, RPL37, RPL38, RPL41, RPS29, RPS3A, RPS5, RPS6KA1, RPS6KA2, RPS8, RPS9, RPSA, RRAGA, RRM2B, RTEL1, RTN4R, SAR1A, SHC3, SIGMAR1, SKP2, SLC25A4, SMAD3, SOS1, SOX9, SP1, SPHK1, SPINT1, SRC, SRSF5, SRSF7, SSR2, STAT2, STRAP, STX16, STXBP3, TAF10, TGFB2, THOC1, THOC6, THRAP3, TIAM1, TIPRL, TK1, TLE2, TMPO, TNIP2, TOMM7, TP53, TRAF6, TRIM25, TUBA4A, TUBB, TUBB2A, TUBB4B, UBA52, UBC, UBE2B, ULK1, UPF1, UPP1, UTP15, UVRAG, VDAC3, VPS37B, WNT1, WNT8A, WSB1, YWHAG, YWHAZ, ZFPM1, ZNF274, ZNF367

Column: 427_2023_709_MOESM4_ESM.xlsx-KLF4_Targets_Enrichment-Unnamed_26
Caption: goal, we first performed enrichment analyses on the lists of the known targets of **4**  Supplemental data file 4. GO analyses of TFs KLF4, MITF, NR3C1, and SOX2. (XLSX 2673 kb)
Genes (262): ACTN1, ACTR2, ACTR3, ADAM17, ADCY4, AJUBA, AKT1S1, ALG6, ALYREF, ANAPC5, ANAPC7, AP2M1, ARHGEF17, ARHGEF4, ARPC4, ATF3, ATF4, ATG14, ATP1B1, ATP1B3, BAIAP2, BIRC5, BMP4, BUD31, CAD, CAMK2B, CAMK2D, CCNE1, CCNE2, CD2BP2, CDC42EP3, CDK1, CDK2, CDK4, CDK5RAP2, CDX1, CENPT, CENPU, CHMP5, CLDN7, COG8, COL4A2, COL4A5, CPEB1, CPT1A, CSNK2A1, CSPG4, CSTF3, CTNNB1, CYP27A1, DCTD, DDX39A, DEPDC1B, DIO3, DOCK1, DSTN, DUSP6, DYNLL1, E2F4, EBF1, EEFSEC, EIF3E, EIF3I, ELMO1, EMP3, EPHA2, EPS15L1, ESRP1, EZH1, EZR, F12, FANCG, FBXL3, FGFR4, FKBP4, FNBP1, FOS, FOSL1, FOXC2, FOXD3, FOXH1, FZD5, GADD45G, GATA3, GATA6, GDNF, GNAL, GTF2A2, GTF2F1, GTF2F2, GTPBP2, H2BC15, H4C1, HAUS1, HAUS2, HCFC1, HCK, HES1, HLA-G, HMGN2, HNRNPA2B1, HNRNPF, HOOK2, HOOK3, HOXA2, HSPA2, HSPA4, HSPA4L, ID2, IKBIP, IMPACT, INSR, IRF1, ITGA2, ITGB3BP, JUN, KAT2A, KAT2B, KCNH8, KCNMA1, KCNQ1, KIRREL2, LAMTOR1, LMX1B, LRPPRC, MAD1L1, MAP2K3, MAP3K1, MAP4K2, MAPKAPK3, MAPT, MAU2, MEAF6, MEF2D, MMP14, MPZ, MSH6, MSX1, MSX2, MYC, MYL7, MYO5A, NANOS3, NCBP2, NCK1, NCOA3, NDC1, NDEL1, NFKBIA, NGFR, NOTCH1, NOTCH2, NPHS1, NUCLEOLIN, NUP133, NUP43, NUP50, PARP1, PAX9, PDE1A, PDGFA, PDGFRA, PEX5, PGAM2, PIK3R1, PKP1, PLA2G6, POLR1A, PPIA, PPIF, PPP2CA, PPP2R5B, PRKAA1, PRKAB1, PRKACA, PRKCH, PRKCI, PSMD14, PXN, RAC1, RAF1, RANBP2, RANGAP1, RAPGEF1, RBFOX2, RCAN1, RFC1, RGMA, RPA1, RPA3, RPL13A, RPL19, RPL21, RPL22, RPL23, RPL37, RPL38, RPL41, RPS11, RPS20, RPS5, RPS6KA1, RPS8, RPS9, RPSA, RRAGA, SCRIB, SEC13, SEH1L, SF1, SGK1, SHC1, SKI, SLBP, SLC25A13, SLC25A4, SLC25A5, SMAD3, SMAD7, SMCR8, SNAI1, SND1, SNRPD3, SOD1, SOS1, SP1, SRSF7, STARD6, SUMF2, TAGLN2, TGFB1, THOC1, TLN1, TNIP2, TP53, TRAF6, TRIM24, TUBA4A, TUBB2A, TUBB2B, TUBB4B, UBA52, UBE2B, UBE2C, UBE2N, UBE2V1, ULK2, UNC5A, UNC5D, USP8, UVRAG, WASF2, WDR36, WNT3, WNT6, WNT8A, WT1, YES1, YWHAG, YWHAH, ZNF12, ZNF274

Column: 427_2023_709_MOESM4_ESM.xlsx-KLF4_Targets_Enrichment-Unnamed_27
Caption: goal, we first performed enrichment analyses on the lists of the known targets of **4**  Supplemental data file 4. GO analyses of TFs KLF4, MITF, NR3C1, and SOX2. (XLSX 2673 kb)
Genes (252): ABI2, ACTN1, ACTN3, ACTN4, ACTR2, ACVR1B, ADAM17, AGO2, AJUBA, ANAPC2, ANAPC5, ANXA2, AP2B1, AP2M1, APAF1, ATG4C, ATP1B1, ATP1B3, B3GNT2, B3GNT7, BAD, BAIAP2, BAK1, BIRC5, BMP2, BMP4, BMPR1A, CALM1, CALM3, CAMK2D, CC2D1A, CCNA2, CCNE1, CDC16, CDC42EP2, CDC42EP5, CDCA5, CDK1, CDK2, CDK4, CHP1, CLDN3, COL2A1, COL4A1, COL4A5, CPSF3, CRY2, CSNK1A1, CSNK2A2, CTBP2, CTNNB1, CYP39A1, DIAPH3, DKK1, DNER, DOCK1, DSTN, DUSP6, DYNC1H1, DYNC1I2, DYNLL1, EEFSEC, EGR1, EIF1AX, EIF3J, EIF4B, ELF1, ELMO1, EPHA2, EPN1, EWSR1, FBXO2, FKBP9, FOS, FOXC1, FZD5, GABARAP, GATA4, GATA6, GNAI3, GNPAT, GSTT2, GTF2A1, GTF2F2, H2AC4, H4C6, HCK, HLA-G, HMGA1, HNRNPD, HNRNPF, HOXA1, HSPA2, HSPA8, HSPE1, ID2, IFT46, IL15, IQGAP1, ITGA2, ITGA5, ITGB3BP, JAKMIP1, JUN, KAT2A, KCNH8, KIF20A, KLF10, KLF4, KRAS, KRT18, LARS2, LATS2, LEMD2, LGALS8, LHX1, LMX1B, MAD1L1, MAPKAPK3, MAX, MEAF6, MED4, MID1IP1, MOV10, MRPS18B, MSH2, MSH6, MTF2, MYL7, MYO9B, NBR1, NCBP2, NCOA3, NCOR1, NCOR2, NDC1, NDRG1, NFIA, NFKBIA, NOTCH3, NOTCH4, NRAS, NUP133, NUP50, PABPC1, PACS1, PARD3, PARP1, PAX6, PDGFA, PDGFRA, PDK1, PGM2L1, PIK3R1, PLCB3, PLEKHG2, PLEKHG5, PLIN3, POLR2I, PPARA, PPIB, PPP2CB, PRKCH, PRKCI, PSEN1, PSME4, PTPN6, PXN, RAF1, RANBP2, RAPGEF1, RBM22, RFC1, RHEB, RICTOR, ROCK1, RPL13A, RPL18, RPL21, RPL22, RPL23, RPL27, RPL37, RPL38, RPL41, RPN1, RPS11, RPS20, RPS3A, RPS5, RPS6KA1, RPS8, RPS9, RPSA, RRAGA, RUNX1, SAR1A, SEC13, SEH1L, SET, SF1, SFXN3, SH3GL2, SHC3, SKAP2, SKP2, SLBP, SLC25A13, SMAD7, SND1, SNRPD3, SOS1, SP3, SPHK1, SRC, SREBF1, SRRM1, SRSF1, SRSF7, ST13, STXBP3, TBL1X, TGFB1, THOC1, TIAM1, TLE1, TMOD3, TMPO, TOMM6, TP53, TRAF4, TRAF6, TRAPPC2L, TRIB3, TUBA4A, TUBB2A, TUBB4B, TXNIP, UBA52, UBE2C, UBE2N, UCK2, ULK1, ULK2, VAMP3, WDR36, WNT1, WNT4, WSB2, WT1, XRN2, YWHAG

Column: 427_2023_709_MOESM4_ESM.xlsx-KLF4_Targets_Enrichment-Unnamed_28
Caption: goal, we first performed enrichment analyses on the lists of the known targets of **4**  Supplemental data file 4. GO analyses of TFs KLF4, MITF, NR3C1, and SOX2. (XLSX 2673 kb)
Genes (242): ABI2, ACAP3, ACLY, ACTN4, ACTR2, ADCY4, AGFG1, AKT1S1, ANAPC2, ANAPC5, ANAPC7, APAF1, ARHGEF18, ARL8B, ATF3, ATG4B, ATG4D, ATP1B1, AVP, BAIAP2, BCR, BMP2, BMP4, BORA, BRIP1, CAB39, CACNB1, CAD, CCNA2, CCNE1, CCNE2, CD2BP2, CDC42EP3, CDCA5, CDK1, CDK2, CDK5, CDKN2A, CENPU, CHMP7, COL2A1, COL4A2, COL4A5, COPS5, COX19, CSNK1A1, CSNK1G2, CTBP2, CTNNB1, DAPK2, DDX5, DEPDC1B, DERL2, DKK1, DLX5, DOCK1, DUSP6, DUSP7, E2F5, ECH1, EIF1AX, EIF3E, ELMO3, EPHA2, EPHA4, EPN1, ERBIN, ESRP2, FBXO2, FBXO5, FBXW4, FGF18, FGFR3, FKBP1A, FKBP5, FNBP1, FOS, FOXO3, FZD1, GATA3, GATA4, GNB2, GTF2A1, GTF2A2, HADHA, HAUS2, HEY2, HLA-G, HNRNPC, HOXA2, HSP90AA1, HSPA2, HSPA4L, HUWE1, ID3, IFNAR2, IGF2, IGFBP5, IQGAP1, IRF5, ITGA8, JUN, JUNB, JUP, KAT2A, KIF2C, KIFC3, KRAS, KRT19, LEF1, LHX1, LLGL1, LRRFIP1, MASP2, MGLL, MIS12, MNAT1, MSH2, MXD4, MYH9, MZT2A, NANOS3, NCOR1, NOTCH1, NPRL2, NR2F1, NRTN, NUCLEOLIN, NUP133, NUP50, OPTN, ORC5, PABPC4, PACS1, PAK4, PCK2, PCNA, PDE1A, PFKP, PFN1, PIK3R1, PKM, PKN2, PLCB3, POLR3B, PPARA, PPP1R12A, PPP2R5B, PRDX2, PRKAB1, PRKAB2, PRKAR1B, PRKCH, PRKCI, PROX1, PSME4, PTPN6, RAF1, RALB, RAN, RANBP2, RANGAP1, RAPGEF1, RBFOX2, RBM22, RIPK3, RMI1, RNASEH2A, RNF2, ROCK1, ROCK2, RPL13A, RPL17, RPL21, RPL22, RPL23, RPL38, RPL41, RPS11, RPS20, RPS23, RPS3A, RPS5, RPS8, RPS9, RPSA, RRAGA, RRM2B, RXRA, RYBP, SARNP, SCFD1, SCRIB, SEC13, SEH1L, SEMA6A, SF3B3, SGK1, SH3GL2, SHC1, SHC3, SIAH1, SIRT1, SLC25A4, SMAD7, SNAI1, SND1, SOCS2, SOD2, SOS1, SP1, STRAP, TAB3, TBP, TERF1, TFAP2A, TGFB1, TGIF2, THOC6, TIAM1, TLE4, TOMM7, TP53, TRAF4, TRIB3, TRIM27, TSG101, TUBA4A, TUBB2A, TUBB2B, TXN, U2AF1, UBA52, UBE2N, ULK1, VEGFC, WDFY2, WNT1, WNT6, WNT7B, WNT8A, YWHAH

Column: 427_2023_709_MOESM4_ESM.xlsx-KLF4_Targets_Enrichment-Unnamed_29
Caption: goal, we first performed enrichment analyses on the lists of the known targets of **4**  Supplemental data file 4. GO analyses of TFs KLF4, MITF, NR3C1, and SOX2. (XLSX 2673 kb)
Genes (234): ABI1, ACTR3, ADCY3, ADCY4, ALDOA, ANAPC11, ANAPC7, ANLN, ARHGEF4, ATF3, ATF4, ATG13, ATG14, ATG4D, B3GNT4, BAD, BAIAP2, BCAR1, BDNF, BHLHA15, BIRC5, BMP2, BRIP1, CACNA2D3, CALM1, CAPN10, CCNE1, CCNE2, CDC42EP2, CDK1, CDKN2A, CENPA, CLCN6, CLDN14, CLDN4, COG1, COL4A1, COL4A2, COL4A5, CSNK1G1, CSNK2A1, CSNK2A2, CSTF3, CTDP1, CTNNB1, CUL3, DDX39A, DDX5, DIAPH3, DIMT1, DKK1, DNAJB1, DST, DUSP6, DUSP7, DVL2, DYNC1I2, EEF1A1, EFNA5, EPHA2, EPS15L1, EZR, FAM91A1, FKBP5, FNBP1, FOS, FOXD3, FOXO3, FSCN1, G6PC3, GATA2, GATA3, GATA4, GATAD2A, GFRA1, GNPAT, GNPDA1, GRN, GTF2F1, H2BC14, H2BC3, H4C1, HCK, HLA-G, HNRNPH1, HSP90AA1, HSPA12A, HUWE1, IER2, IMPACT, IMPDH1, IQGAP3, IRAK3, ITGA5, ITGA8, JUN, JUNB, KCNH8, KIF20A, KIT, LAMTOR1, LDHB, LDLR, LEF1, LIG1, LRP6, LSM4, MAX, MCM2, MED4, MEF2A, MIF, MNAT1, MRPS2, MYL7, NANOG, NCAPH, NCBP2, NCOR1, NFATC3, NFE2L2, NFKBIA, NOTCH4, NPRL2, NR4A1, NRAS, NSMCE2, NUAK1, NUP133, NUP50, PABPC1, PARP1, PARP6, PCNA, PDE1A, PDIA5, PHOSPHO1, PIK3R1, PLIN3, POLE, POLR1A, POU5F1, PPARA, PPIB, PPM1G, PPP2CA, PPP2R5B, PRKACA, PRKAR1A, PRKAR1B, PRKCH, PRKCI, PRKD3, PRPF4, PSMD14, PSME4, RAB1A, RACGAP1, RACK1, RAD9A, RAF1, RANGAP1, RAP1B, RIOX2, RNASEH2A, ROCK1, ROCK2, RPL19, RPL21, RPL22, RPL23, RPL27, RPL37, RPL38, RPL41, RPN1, RPS20, RPS3A, RPS5, RPS8, RPS9, RPSA, RRAGA, RUNX1, SCO1, SDCBP, SEC13, SEH1L, SF3B3, SGK1, SH3GL1, SHC1, SHC3, SIAH1, SKI, SMAD3, SOS1, SP1, SPRY2, SRC, SREBF1, SRSF3, TAB3, TBL1XR1, TBP, TCP1, TEX10, TGFB1, TIAM1, TJP2, TLE2, TLE5, TLN1, TOMM40, TOP3A, TP53, TUBA4A, TUBB2A, TUBB2B, TYW5, UBA52, UBE2V1, UCHL5, ULK1, VAMP3, VPS37C, WEE1, WNT11, WNT4, WNT7B, WNT8A, YES1, YWHAZ, ZFYVE16

Column: 427_2023_709_MOESM4_ESM.xlsx-KLF4_Targets_Enrichment-Unnamed_30
Caption: goal, we first performed enrichment analyses on the lists of the known targets of **4**  Supplemental data file 4. GO analyses of TFs KLF4, MITF, NR3C1, and SOX2. (XLSX 2673 kb)
Genes (218): ABI2, ACTN1, ADAM19, AGRP, AHDC1, AKT1S1, ALDH3A2, ALG3, ALG8, ANAPC11, ANAPC13, ANAPC5, ARHGEF2, ARHGEF4, ATF3, ATF4, ATG14, ATP6V1B2, B3GNT2, BAD, BAZ1B, BCL2L11, BDNF, BIRC5, BLOC1S1, BMP4, CCNA2, CCNE1, CDC42, CDK1, CDK16, CDK2, CDK4, CEP63, CLDN3, COL4A1, COL4A2, COL6A2, CSNK2A2, CSTF3, CTBP2, CTNNB1, DDOST, DDX19B, DDX39A, DDX5, DERL2, DOCK1, DSG2, DUSP7, DYNC1I2, DYNLL1, EARS2, EGR1, EIF2S1, ELMO1, EPN1, ESRP1, FKBP1A, FKBP4, FN1, FOS, FOXH1, FOXO3, FZD2, GAPDH, GATA2, GATA6, GFRA2, GNAI3, GNB2, GNPDA1, GTF2A2, GTF2F2, H2AC14, H2AC6, HAUS1, HAUS2, HIRA, HTT, HUWE1, IGFBP5, IMPDH2, IRF9, ITGA8, ITPR3, JUN, KAT2B, KCNA4, KL, KLC1, KLF4, KRAS, LARS2, LEF1, LIG1, LIMK1, LIN52, LMAN1, LSM3, MAD1L1, MAP3K4, MAPKAPK3, MAX, MCM2, MCPH1, METTL1, MIS12, MSX2, MYL7, NCOR2, NDE1, NDUFS2, NEURL1, NFATC2, NFIB, NFKBIA, NRTN, NUAK1, NUCLEOLIN, NUP133, NUP160, NUP50, NXF1, PABPC1, PCNA, PDGFA, PFN1, PHOSPHO1, PIK3R1, PLPP3, PODXL, POLA2, PPIA, PPM1A, PPP1CA, PPP2CB, PPP2R5B, PRKAA1, PRKAB1, PRKAR1A, PRKAR1B, PRKCH, PRLR, PSMD14, PSME4, PTPN6, PXN, RAB31, RAD9A, RAF1, RALB, RBBP8, RCC2, RHOG, RNMT, RPL13A, RPL21, RPL22, RPL23, RPL27, RPS11, RPS3A, RPS5, RPS8, RPS9, RRAGA, RRM2B, SCO1, SDC4, SEH1L, SF3B3, SF3B6, SHC1, SHC3, SHISA2, SIRT1, SKA2, SLC18A3, SLC39A14, SND1, SOS1, SOX9, SP1, SPRY1, SRC, SRRM1, SRSF5, ST6GAL1, STRADA, SYVN1, TBL1XR1, TERT, TFDP2, TIMM9, TLE5, TP53, TP73, TRAF4, TRAF6, TRMT2A, TSG101, TUBB, TUBB2A, TXNIP, UBA52, UBB, UBE2V1, ULK1, VAMP3, VPS37A, WEE1, WNT11, WNT6, WNT8A, XRN2, YWHAG, ZFYVE16

Column: 427_2023_709_MOESM4_ESM.xlsx-KLF4_Targets_Enrichment-Unnamed_31
Caption: goal, we first performed enrichment analyses on the lists of the known targets of **4**  Supplemental data file 4. GO analyses of TFs KLF4, MITF, NR3C1, and SOX2. (XLSX 2673 kb)
Genes (218): ABI1, ABI2, ACIN1, ACLY, ACTN4, ACTR2, ACTR3, ADCY3, AJUBA, AKAP1, ALDH3A2, AMIGO2, ANAPC11, AP2B1, AP2M1, ARHGEF18, ARHGEF4, ASCL1, ATF4, AURKB, BAD, BCAR1, BCL2L11, BNIP3, CCNB1, CCNE1, CDK1, CDKN2A, CDT1, CENPA, CHST12, CLDN14, CLNS1A, COG1, COL2A1, COL4A1, COL6A1, COL6A2, COX17, CPSF6, CSNK2A1, CSTF3, CTDP1, CTNNB1, CXCR4, DBF4, DDB1, DDX5, DKK1, DLL1, DNAJB1, DNAJC6, DSN1, DUSP6, DVL2, DYNLL1, EGR3, EIF2S2, ELMO1, EPS15L1, ERBB2, ESCO2, EZR, FYN, FZD5, GART, GDNF, GNA13, HAGH, HAUS1, HLA-G, HMGA1, HNRNPC, HNRNPF, HNRNPUL1, HOOK2, HSPA1L, ID2, IGFBP5, IL15, INCENP, INPP5K, IQGAP1, IRF9, ITGA8, ITGB3BP, ITPKB, ITPR3, KAT2A, KAT2B, KIT, KLC1, KLF15, KLF4, KRAS, LMX1B, MAD1L1, MAP3K1, MAPK9, MAPKAPK3, MAX, MCM2, MED1, MED9, MIS12, NCOR1, NCOR2, NDE1, NECTIN3, NEDD8, NEURL1, NOTCH1, NRAS, NUP133, OPTN, PABPC1, PAWR, PAX3, PCNA, PDGFA, PDGFC, PFDN2, PIK3R1, PIP5K1C, PKN2, PLBD1, PLCB3, POLR1A, POLR2A, POLR3D, PPIA, PPM1J, PPP1CA, PPP2CA, PPP2R5B, PRDX5, PRKAA1, PRKAR1A, PRKAR1B, PSEN1, PSMD14, PSME4, PXN, RAB31, RABIF, RAD9A, RAF1, RALB, RANGAP1, RBBP4, RCAN1, RCC2, REST, ROCK2, RPL13A, RPL22, RPL23, RPL27, RPL37, RPL41, RPS11, RPS23, RPS5, RPS8, RPSA, RRAGA, RTN4, SARNP, SCN4B, SCO1, SEC13, SEH1L, SF3B6, SHC1, SIRT1, SKA2, SLC20A1, SLC25A10, SLC25A5, SLC3A2, SMAD7, SORT1, SOS1, SOX13, SP1, SRC, SRSF1, SRSF7, SSR2, ST6GAL1, STAG1, SUPT3H, SYVN1, TBL1XR1, TCP1, TIAM1, TLE1, TLN1, TNFSF13, TOMM6, TP53, TRAF6, TRIB3, TUBA4A, TUBB, TWSG1, TXNIP, U2SURP, UBA52, UBE2V1, UBE4A, VAMP3, VPS4B, WNT3, WNT8A, YWHAH, YWHAZ, ZFPM1

Column: 427_2023_709_MOESM4_ESM.xlsx-KLF4_Targets_Enrichment-Unnamed_32
Caption: goal, we first performed enrichment analyses on the lists of the known targets of **4**  Supplemental data file 4. GO analyses of TFs KLF4, MITF, NR3C1, and SOX2. (XLSX 2673 kb)
Genes (207): ABI1, ADA, ADAM17, ADCY7, AGO3, AKAP1, AKT1S1, ALDOA, ALG9, AMBRA1, ANAPC11, ANAPC2, ANAPC7, APOE, ARAP1, ARHGEF17, ARHGEF4, ARL4A, ATF4, ATG13, BAD, BCAR1, BIRC6, BMAL1, BRIP1, CALM1, CCNA2, CCNB1, CCNE2, CDC42, CDC7, CDCA5, CDH11, CDK2, CENPA, CENPH, CEP63, CHMP2A, CISH, CLDN4, CLDN7, COL4A1, COL4A2, COL4A5, COL4A6, CREB3, CTBP2, DDX21, DDX39A, DHH, DLK1, DLL1, DUSP7, DVL2, DYNLL1, ECHS1, EEF1A1, EFNA1, EIF2S1, ELMO1, EPHB4, ESYT1, ETF1, FBXL3, FGF18, FN1, FOSL1, FOXO3, FXYD4, FZD5, FZR1, GATA4, GDNF, GPD2, GTF3C4, HES1, HNRNPH1, HOGA1, HSPA4, HSPA8, ID2, ID3, IL17RC, ILF3, IMP4, INHBB, IQGAP1, IRF3, IRF6, ISCU, ITGA3, ITPR3, JUN, JUND, KAT2B, KIF16B, KIF2A, KIT, KRAS, LEF1, LEMD2, LMAN1, LMAN2, LRP6, LSM2, MAD1L1, MAP2, MAPK9, MGLL, MIB2, MIF, MRPL18, MYH9, MYL7, MZT2A, NCBP2, NCOR1, NCOR2, NDRG1, NECTIN2, NEK7, NFATC1, NFKBIA, NOXO1, NRAS, NUDT21, NUP160, NUP50, OLIG1, ORC5, ORC6, PABPN1, PARD3, PCGF1, PCK2, PCNA, PDGFC, PDK1, PFN1, PIK3R1, POLR1D, PPIA, PPP1CA, PPP2R5B, PRCC, PRDX2, PSEN1, RAF1, RALB, RANGAP1, RAPGEF1, RCC2, RNMT, RPL12, RPL13A, RPL21, RPL22, RPL23, RPL27, RPS11, RPS3A, RPS5, RPS9, RPSA, SCFD1, SCRIB, SF3B6, SHC1, SKA2, SLBP, SLC25A4, SLC25A5, SLC7A5, SMAD3, SOD1, SOS1, SP1, SRC, SRSF3, SRSF7, SUPT7L, TBL1X, TBL1XR1, TEX10, TFDP2, THBS1, TIAM1, TIMM13, TLN1, TNIP2, TOMM40, TP53, TRIB3, TXNIP, U2AF1, UBA52, UBC, UBE4A, UBE4B, UHRF2, VEGFC, VPS4A, WNT11, WNT6, WNT7B, XRN2, YOD1

Column: 427_2023_709_MOESM4_ESM.xlsx-KLF4_Targets_Enrichment-Unnamed_33
Caption: goal, we first performed enrichment analyses on the lists of the known targets of **4**  Supplemental data file 4. GO analyses of TFs KLF4, MITF, NR3C1, and SOX2. (XLSX 2673 kb)
Genes (214): ACTN1, ACTR2, ACVR2B, ADA, AEBP2, AJUBA, AKT1S1, ANAPC11, AP2M1, ATF3, ATG13, ATP6V0D1, AURKB, BAG1, BCL2L11, BCR, BMP2, BMP4, CACNA1H, CACNB1, CBL, CCNA2, CCNB1, CCNE1, CDC42, CDK1, CDK2, CDK4, CEBPG, CHMP7, CLDN3, CLDN7, COL4A1, COL4A5, COL4A6, CREB3, CRYBA4, CSNK1A1, CSNK1G2, CTNNA1, CTNNB1, CTR9, CXXC4, DDX19B, DDX5, DEPDC1B, DLK1, DLL4, DOCK1, DSG2, DSN1, DYNC1I2, DYNLL1, EFNA1, EIF5, ELMO1, EPHA2, EPHB3, EZR, FBXW2, FKBP1A, FKBP9, FOS, FOSL1, GAS2L1, GFRA4, GRIN2A, GTF2F1, H4C14, HCFC1, HIPK3, HMGA1, HSP90AA1, HSPD1, ID2, ID3, IFRD2, IMPDH2, INCENP, IQGAP1, IRF3, ITGA5, ITPR3, KAT2A, KAT2B, KCNH8, KDM7A, KIF2A, KLC1, KLC4, LAMTOR1, LRP6, MAD1L1, MAD2L2, MAP3K1, MAPK7, MAPK9, MAZ, MCL1, MED4, METTL3, MNAT1, MRPL18, MRPS7, MTMR4, MYCN, MYH9, NCOR1, NDUFS1, NECTIN1, NFKBIA, NHERF1, NKX2-1, NODAL, NOTCH2, NUP160, OLIG2, OPTN, ORC5, OTX1, PABPC1, PAK6, PCK2, PFDN2, PIK3R1, PKN2, PLBD1, PLEKHG5, POLR3F, PPIA, PPP2CA, PPP2CB, PPP2R5B, PRCC, PRKAB1, PRKAR1A, PRKAR1B, PRPF4, PSMD14, PXN, RAB35, RAB5A, RACGAP1, RAF1, RALB, RANGAP1, RAP1B, RBMX, RHEB, RHOG, RPA3, RPL10, RPL12, RPL13A, RPL21, RPL22, RPL23, RPL27, RPL36A, RPN1, RPS3A, RPS5, RPS8, RPSA, RRN3, SARNP, SATB2, SCO1, SDC4, SEH1L, SEMA3F, SFRP1, SH3GL2, SHC1, SKP2, SLC25A10, SMYD2, SNX5, SOS1, SP1, SPRY2, SRC, SRRT, SRSF5, ST13, STRAP, TAF10, TERT, TEX10, TFDP2, TGFB1, THBS1, TIAM1, TKT, TNIP2, TP53, TP73, TPR, TRA2B, TRAF6, TRIB3, TUBA4A, UBA52, UBB, UBE2G1, UBE4B, UGDH, UHRF2, VIM, VPS37B, VPS4B, WNT4, YWHAZ, ZFP36L2

Column: 427_2023_709_MOESM4_ESM.xlsx-KLF4_Targets_Enrichment-Unnamed_34
Caption: goal, we first performed enrichment analyses on the lists of the known targets of **4**  Supplemental data file 4. GO analyses of TFs KLF4, MITF, NR3C1, and SOX2. (XLSX 2673 kb)
Genes (211): ABL1, ACIN1, ADCY7, AGO1, ALG6, AMBRA1, ANAPC2, ARHGEF18, ASCL1, ATF4, ATG14, ATG4D, ATP6V0D1, AURKB, B4GALT7, BAD, BCAR1, BMPR1A, CALM1, CCNA2, CCNB1, CCNE1, CCNE2, CDC42, CDC42EP5, CDK1, CERS1, CHMP7, CHTF8, COL4A2, COL4A6, COL6A2, COX7A1, CREB3, CRHR1, CTBP2, CTNNB1, DKK1, DLL4, DOCK1, DVL2, DYNLL1, E2F1, EFNA3, EFNA5, EIF3I, EPHA2, EPHB3, EPHB4, ETF1, EZR, FAR1, FBXL3, FGFR4, FOS, FOXO3, FXYD1, GATA3, GATA6, GBX2, GTF2F1, GTF2F2, GTF3C5, H2BC3, H3C1, HLA-G, HMGA1, HMGCL, HNRNPA1, HOXA4, IL6ST, IMP4, INCENP, IQGAP3, IRAK2, IRF1, IRF3, ITGA5, ITGA8, JAK2, KAT2A, KDELR3, KIFC3, KIT, KLC4, KLF6, LARS2, LEF1, LEMD2, LMAN2, LRP6, MAN1C1, MAPK7, MAPK9, MAPKAPK3, MAU2, MCL1, MGLL, MIF, MMP14, MOS, MRPL13, MYH9, NBL1, NCOR2, NEDD8, NFATC4, NGFR, NOLC1, NOTCH3, NPHS1, NR4A1, NUP133, NUP160, NXF1, OPTN, ORC5, PABPC1, PARD3, PARD6B, PCK2, PCNA, PDE1A, PFN1, PHF5A, PIK3R1, PIP5K1B, PKN2, PLCB3, POLA2, POLR3G, POU5F1, PPIA, PPP2CB, PRDX1, PRDX5, PRKAA1, PRKAR1A, PRPF3, PSEN2, PSME4, PTGES3, PTMA, RAN, RANGAP1, RAP1B, RBBP4, RBBP8, RGMA, RHEB, RPL12, RPL13A, RPL22, RPL23, RPL27, RPL36A, RPN1, RPS3A, RPSA, RRAGA, SARNP, SATB2, SDCCAG8, SEH1L, SET, SF3B3, SFN, SKA2, SKI, SLC1A3, SLC25A11, SOCS3, SOS1, SOX12, SP1, SPINT1, SPTBN1, SRRT, SRSF1, SRSF7, STXBP3, SUGP1, SYT1, TANK, TBC1D24, TFDP2, THBS1, TMBIM6, TMEM37, TP53, TRAF6, TRIB3, TUBB, TXNRD1, UBA52, UBB, UBE2G1, UBE2G2, UBE2N, UCHL5, UPB1, UTRN, VPS4A, WNT1, WNT6, WNT7B, YWHAZ, ZFP36L1, ZFP36L2, ZFPM1, ZIC5
